Paper: PMC12522691 (part 2 of 2)
Gene lists read by software from the paper's tables and supplementary files (Rummagene). Names were converted to human gene symbols, whatever the organism studied; row order is not kept.

Column: 12876_2025_4339_MOESM10_ESM.xlsx-Sheet1-Supplementary_Table_S6_1261_significantly_correlated_RBP-AASE_pairs
Genes (21): ACAA2, AKAP1, APOBEC3C, ASS1, DCN, DMGDH, EBNA1BP2, HSPE1, KCTD12, LGALS3, MEX3B, MRPS24, PCDH20, PEBP1, PIN4, PSMC1, RBM41, RPL11, SUCLG1, TACO1, TES

Column: 12876_2025_4339_MOESM11_ESM.xlsx-Sheet1-Supplementary_Table_S7_Genes_associated_with_4745_sQTL_loci_and_associated_alternative_splicing_events
Genes (2156): A1BG, A1CF, AADAT, AAMP, ABCA1, ABCA7, ABCB11, ABCB4, ABCC2, ABCC3, ABCC9, ABCD3, ABCG1, ABCG8, ABHD11, ABHD12, ABHD18, ABHD8, ABI1, ABI3BP, ACAA2, ACACB, ACADM, ACAP3, ACAT2, ACIN1, ACOX1, ACP2, ACSF2, ACSL1, ACSL3, ACSL4, ACSL5, ACSM1, ACSM3, ACSS1, ACSS3, ACTA2, ACTN1, ACTR1A, ACTR3, ACVR1B, ADAMTS4, ADAP1, ADAR, ADARB1, ADCY1, ADD1, ADGRE3, ADGRL2, ADH4, ADH5, ADH6, ADK, ADRA1A, ADRA1B, AEBP2, AFDN, AFF1, AFMID, AGAP3, AGMAT, AGMO, AGPAT3, AGXT2, AHCTF1, AHCY, AHCYL1, AHNAK, AHNAK2, AK1, AKAP13, AKAP7, AKAP8L, AKNA, AKR1C2, AKR1C3, AKR1C8, AKR7A3, AKT1S1, AKT2, ALAD, ALDH18A1, ALDH1A1, ALDH1L1, ALDH6A1, ALDH7A1, ALKAL2, ALPK1, ALPL, AMBP, AMDHD1, AMZ1, ANKMY1, ANKRD10, ANKRD11, ANKRD16, ANKRD17, ANKRD24, ANKRD28, ANKRD37, ANKRD6, ANO1, ANO7, ANO9, ANTXR2, ANXA11, ANXA2, ANXA4, ANXA9, AOPEP, AP2A1, AP3D1, AP3M1, AP4S1, AP5B1, APAF1, APBB2, APC2, APLF, APMAP, APOBR, APOC1, APOL2, APOO, APOOL, APPBP2, APPL2, APTX, ARF4, ARFGAP2, ARFGEF1, ARHGAP12, ARHGAP18, ARHGAP25, ARHGAP26, ARHGAP29, ARHGAP30, ARHGAP42, ARHGDIB, ARHGEF11, ARHGEF12, ARHGEF18, ARHGEF37, ARHGEF7, ARID1B, ARID4A, ARID4B, ARK2N, ARL10, ARL3, ARMC2, ARMC9, ARMCX5-GPRASP2, ARNT, ARPC1B, ARPC2, ARPC4-TTLL3, ARSD, ARSG, ASAH1, ASAP1, ASF1A, ASIC2, ASIP, ASS1, ASXL1, ATAD2B, ATE1, ATF5, ATG101, ATG16L2, ATG2A, ATG2B, ATG4B, ATG7, ATL2, ATM, ATOSA, ATP10D, ATP13A1, ATP13A3, ATP2B1, ATP2B4, ATP5F1C, ATP5PF, ATP6AP1, ATP6V0A1, ATP6V0A2, ATP6V0B, ATP6V1E1, ATP9B, ATPSCKMT, ATRIP, ATRN, ATXN2L, B4GALT1, B4GALT7, BABAM1, BACE1, BAD, BAIAP2L1, BAP1, BAZ2B, BBOF1, BBS4, BCKDHB, BCL2L1, BCL2L11, BCL2L13, BCL6B, BHMT, BICC1, BICD1, BICDL2, BIRC5, BIVM-ERCC5, BLNK, BLTP1, BMAL1, BMP1, BMPR1A, BNIP2, BOK, BORCS8, BORCS8-MEF2B, BPHL, BPI, BRCA1, BRD1, BRD10, BRI3, BRWD1, BSDC1, BTBD10, BTBD3, BTD, BTN3A2, BTNL9, BTRC, C11orf58, C11orf65, C15orf40, C1orf52, C3, C3orf52, C5, C6, C7, C8A, C8B, C8orf82, C9, C9orf78, CA5A, CAB39, CABLES1, CACTIN, CALCRL, CALM2, CALU, CAMK2N2, CAMSAP1, CAPN7, CAPRIN1, CAPZB, CARHSP1, CARMIL1, CARS2, CASC3, CBLB, CCAR1, CCDC12, CCDC122, CCDC14, CCDC25, CCDC38, CCDC50, CCDC57, CCDC88A, CCDC9, CCDC90B, CCDC91, CCDC93, CCL28, CCND3, CCNK, CCNL2, CCSER2, CCT5, CCT7, CD24, CD247, CD302, CD47, CD53, CD63, CD81, CDC27, CDC37L1, CDC42BPB, CDC42EP3, CDC42SE1, CDC50A, CDH1, CDH23, CDHR2, CDIP1, CDIPT, CDK10, CDK5RAP3, CDK6, CDKL1, CEBPZ, CEBPZOS, CELF1, CELF2, CENPV, CEP104, CEP131, CEP170B, CEP295, CEP57, CEP63, CEP85L, CEP89, CEPT1, CERS4, CERS5, CERS6, CFAP45, CFI, CFLAR, CGNL1, CHCHD2, CHD1L, CHD4, CHD9, CHDH, CHKA, CHLSN, CHMP1A, CHN2, CHPF, CHRNA4, CHST11, CHST15, CHSY1, CHTOP, CIDEC, CIITA, CISD2, CLCC1, CLDN14, CLDN9, CLEC2D, CLEC4M, CLHC1, CLINT1, CLIP1, CLIP2, CLIP4, CLK1, CLMN, CLOCK, CMIP, CNN3, CNOT1, CNOT6L, CNOT8, CNP, CNST, CNTN4, CNTRL, COA1, COL27A1, COL4A2, COL5A2, COL6A1, COL6A2, COLGALT1, COMT, COPA, COPG2, CORO1B, CORO2A, COX15, COX19, COX5A, COX7A2L, CP, CPB2, CPD, CPEB4, CPED1, CPM, CPNE1, CPNE3, CPS1, CRAT, CREB1, CREBBP, CRELD1, CRIP2, CRISPLD2, CRLS1, CRNKL1, CROT, CRTC1, CRTC2, CRY1, CRYL1, CSE1L, CSF2RB, CSGALNACT1, CSGALNACT2, CSNK1E, CST7, CTBP1, CTBP2, CTCF, CTDSP2, CTNND1, CTSB, CTSS, CTTNBP2NL, CUL1, CUL4A, CUL9, CUX1, CXADR, CYBB, CYBC1, CYC1, CYP1A2, CYP20A1, CYP2C8, CYP2E1, CYP2R1, CYP3A5, CYP4A11, CYP4A22, CYP4F12, CYP4F3, CYREN, CYRIB, CYTH1, D2HGDH, DAAM1, DAAM2, DAB2IP, DAGLA, DAPK1, DBNL, DBR1, DCAF1, DCAF5, DCAF6, DCAF8, DCP1A, DCPS, DCTN2, DCUN1D3, DCUN1D4, DDB1, DDB2, DDHD1, DDR2, DDX5, DDX60L, DEF6, DENND2B, DENND2D, DENND3, DENND4A, DENND4C, DENND5B, DEPDC7, DGKH, DHODH, DHRS7B, DHX30, DHX34, DHX37, DHX8, DICER1, DIDO1, DIP2B, DIP2C, DIPK1A, DISP1, DLC1, DMAC2L, DMGDH, DMTF1, DMXL1, DNAAF1, DNAAF5, DNAJA4, DNAJC13, DNAJC14, DNAJC27, DNAJC5, DNMT3A, DNPEP, DOCK4, DOCK5, DOCK7, DOCK8, DOK3, DOP1B, DPH6, DPP9, DRAP1, DRC8, DSP, DST, DTD1, DTX1, DUOX2, DUSP22, DVL2, DYNC2I1, DYNC2I2, DYNC2LI1, DYNLT2B, E2F3, E4F1, ECHDC2, ECPAS, EDA2R, EDF1, EEF1AKMT4-ECE2, EEF1G, EEPD1, EFEMP2, EFHD2, EFR3A, EGFR, EHBP1L1, EIF2AK2, EIF2B1, EIF2B4, EIF2S3, EIF3B, EIF3G, EIF4B, EIF4G1, EIF4G2, ELAC2, ELL, ELOA, ELOVL5, ELOVL7, ELP1, ELP3, EMC10, EMC4, EMG1, EML1, EML3, EML4, ENOSF1, ENPP1, ENTPD5, ENTPD7, EPB41L5, EPC1, EPHX1, EPN1, EPS15, EPS8, EPS8L2, ERBB2, ERBB3, ERBIN, ERCC1, ERCC5, ERF, ERGIC1, ERH, ERI2, ERICH1, ERICH5, ERMP1, ERV3-1, ERV3-1-ZNF117, ESF1, ESR1, ESRRA, ESYT2, ETFA, ETFDH, ETNK1, ETNK2, EVC, EVI5, EWSR1, EXOG, EXT1, EZH2, F11R, F2, F2R, F5, FAAH2, FABP1, FADS3, FAH, FAHD1, FAM107B, FAM13A, FAM13B, FAM163B, FAM177A1, FAM177B, FAM193B, FAM20A, FAM228B, FAM32A, FAM3C, FAM50A, FANCL, FARP1, FARP2, FARSB, FAS, FASN, FASTKD1, FAXDC2, FBF1, FBH1, FBP1, FBRSL1, FBXL18, FBXL3, FBXO11, FBXO25, FBXO28, FBXO31, FBXW11, FBXW5, FCF1, FCGR3B, FCHO2, FCHSD1, FCHSD2, FCN3, FDPS, FDXR, FERMT2, FES, FETUB, FGD3, FGD4, FGL1, FGR, FHIP2B, FHOD1, FKBP15, FKBP2, FKBP8, FLT1, FLVCR1, FLVCR2, FLYWCH1, FMNL2, FMNL3, FMO5, FN3K, FNBP1, FNDC3B, FOXA3, FOXN3, FOXO3, FOXP1, FOXRED1, FRA10AC1, FRMD4A, FRMD4B, FRRS1, FRYL, FSCN1, FSD1L, FTCD, FXN, FYB1, FYB2, FYCO1, FYN, FZD3, G3BP2, G6PD, GAB1, GABARAPL1, GABPA, GAK, GALNT1, GANAB, GANC, GAPVD1, GAREM1, GAREM2, GAS2, GAS2L1, GASK1B, GATAD2B, GATC, GATD1, GBP2, GC, GCC2, GCFC2, GCH1, GCN1, GDA, GDI2, GEM, GEMIN5, GEN1, GET4, GFM2, GFOD1, GGA2, GGA3, GGH, GHR, GIGYF2, GIT2, GLI1, GLI4, GLIS3, GLT8D1, GLUD1, GNA12, GNAI3, GNB5, GNE, GNPDA1, GNPTAB, GOLGA3, GOLT1B, GOPC, GPAT4, GPD2, GPHN, GPLD1, GPR137, GPR155, GPR174, GPRIN3, GPSM2, GRAMD1C, GRAMD2B, GRAMD4, GRB10, GRIK1, GRTP1, GSDMB, GSE1, GSPT1, GSTZ1, GTF2A1, GTF2A2, GTF2B, GTF2H3, GTF3C2, GTPBP10, GTPBP2, GTPBP4, GUCD1, GUCY1B1, GUF1, GYS2, H2BC18, HACD2, HACL2, HADHA, HADHB, HAUS4, HCLS1, HDAC5, HDAC6, HDLBP, HEBP2, HECTD1, HECTD2, HEXD, HEXIM1, HGD, HIGD2A, HILPDA, HMBOX1, HMG20B, HMGB1, HMGCS1, HMGXB3, HMGXB4, HNF4A, HNRNPAB, HNRNPF, HNRNPH3, HNRNPK, HNRNPM, HNRNPUL2, HOMER2, HPD, HPGD, HPN, HPS3, HPS4, HRG, HS1BP3, HS3ST3B1, HSPBP1, HSPG2, HTD2, HTRA1, HTT, HUWE1, HYAL2, ICAM3, ICE2, IFI44L, IFITM2, IFT25, IFT46, IFT88, IGF1R, IGF2R, IGFBP6, IGFBP7, IKZF1, IL15RA, IL16, IL18RAP, IL1R1, IL2RA, IL2RB, IL32, IL33, IL4I1, IL4R, IL6ST, INAFM1, ING1, ING3, ING5, INO80C, INPP4A, INPP5A, INPP5B, INPP5K, INTS1, INTS8, INVS, IPO8, IQSEC1, IQSEC2, IRAG1, IRGQ, IST1, ITCH, ITGA1, ITGA10, ITGB1BP1, ITGB3BP, ITIH4, ITK, ITPA, ITPR1, ITSN1, ITSN2, IYD, JADE1, JAK1, JOSD1, JRK, JUP, KANK1, KAT8, KATNIP, KCNAB1, KCNAB2, KCNC3, KCNIP4, KCNJ15, KCNMB3, KCTD10, KCTD13, KCTD14, KCTD18, KCTD20, KDELR2, KDM2B, KDM6B, KIAA0040, KIAA0319L, KIAA0825, KIAA1191, KIAA1586, KIF1C, KIF26B, KIF2A, KIN, KLB, KLC1, KLF7, KLHDC2, KLHL17, KLHL21, KLHL29, KLHL5, KLRC4-KLRK1, KLRK1, KMO, KMT2B, KMT2C, KNG1, KPNA1, KPNB1, KRABD2, KRIT1, KRT7, KTN1, KYAT1, KYAT1-SPOUT1, KYAT3, LACC1, LACTB, LAG3, LAMB3, LAMP1, LARP1, LARP1B, LATS1, LBP, LCN12, LCN2, LDAH, LDB1, LDLR, LDLRAD2, LEPROTL1, LETMD1, LIAS, LIG1, LIMA1, LIME1, LIMS1, LIN52, LIN54, LINS1, LIPC, LIPT1, LLGL2, LMBRD1, LMCD1, LMNA, LMTK2, LNPEP, LOC101928044, LOC124900163, LOC124900189, LOC124900372, LOC124902361, LOC128125822, LONP1, LONP2, LPCAT3, LPGAT1, LPP, LRG1, LRIF1, LRMDA, LRP5, LRPAP1, LRPPRC, LRRC42, LRRC51, LRRC61, LRRC8A, LRSAM1, LRTOMT, LTBP2, LTBP4, LTBR, LUC7L3, LUM, LY75-CD302, LYN, LYNX1, LYNX1-SLURP2, LYPLAL1, LYSMD1, LYSMD4, MACF1, MACO1, MADD, MAGED1, MAGI1, MAMDC4, MAN1A2, MAN2B2, MAP2K5, MAP3K11, MAP3K13, MAP3K2, MAP3K21, MAP4, MAP4K5, MAPK3, MAPKAPK2, MARCHF6, MARCHF7, MARK2, MARS1, MAST3, MAT2B, MAX, MBD2, MBNL1, MBNL2, MBNL3, MBP, MCCC1, MCF2L, MCM9, MCTP2, MDM2, MDM4, MED12, MED14, MED15, MED16, MED21, MED24, MED31, MEF2A, MEF2C, MEGF9, MEN1, MERTK, METAP1, METTL1, METTL13, METTL21A, METTL22, METTL23, METTL26, METTL4, MFF, MFSD12, MGP, MGRN1, MGST1, MIA2, MIA3, MICAL2, MICAL3, MICU3, MIDN, MIER1, MINDY1, MINDY2, MINK1, MIOS, MITD1, MKRN1, MKRN2, MLANA, MLIP, MLPH, MLXIPL, MME, MMP24, MMP24-AS1-EDEM2, MMP24OS, MMP25, MMRN1, MMUT, MOK, MORC3, MORF4L2, MPHOSPH9, MPRIP, MPZL3, MRI1, MRPL10, MRPL13, MRPL18, MRPL20, MRPL34, MRPL42, MRPL43, MRPL9, MRPS10, MRPS7, MRTFB, MSH6, MST1, MTA1, MTERF2, MTF2, MTHFD1, MTHFD2L, MTO1, MTR, MTRFR, MTRR, MTSS1, MTUS1, MUC3A, MVP, MXD3, MXRA7, MYH10, MYH14, MYH7B, MYLK, MYO15B, MYO18A, MYO1B, MYO1C, MYO5B, MYOM1, N4BP2L1, NAA15, NAA16, NAA35, NACA, NADK2, NAMPT, NANS, NAPA, NARS1, NARS2, NATD1, NAV2, NBN, NBR1, NCAPD2, NCBP2, NCK1, NCOA2, NCOA6, NCOA7, NCOR1, NDRG2, NDST1, NDUFA5, NDUFAF6, NDUFB4, NDUFC2-KCTD14, NDUFV2, NDUFV3, NEB, NECAB2, NECTIN2, NEDD4L, NEIL1, NEK10, NEMF, NFASC, NFIA, NFIB, NFIX, NFKB1, NHSL1, NHSL2, NINJ1, NIPSNAP2, NKIRAS1, NKTR, NLRC4, NLRP1, NMRK1, NMT1, NNMT, NOL9, NOLC1, NONO, NOP53, NOP58, NOTCH3, NPLOC4, NPM1, NPNT, NPR1, NQO2, NR1D1, NR1D2, NR1H4, NR1I3, NR3C2, NRIP1, NRP1, NRP2, NRROS, NSMCE4A, NSUN2, NSUN4, NUCKS1, NUDT1, NUDT4, NUP107, NUP155, NUP214, NUP43, NUP62, NUP62CL, NUP88, NUP98, OAS1, OAS3, OBSCN, OCIAD1, ODR4, OGFR, ONECUT1, OPA3, ORC2, OS9, OSER1, OSGIN1, OSMR, OSTM1, OTUD4, OTUD7B, OXNAD1, P2RX7, P2RY11, P3H3, P4HB, PACRGL, PACS1, PAFAH1B1, PAH, PAICS, PAK2, PALMD, PALS1, PAN2, PAN3, PANK2, PAPSS2, PAQR4, PARP15, PARP6, PARP8, PBRM1, PCBD2, PCDH12, PCF11, PCGF3, PCM1, PCMTD1, PCNT, PCNX4, PCOLCE, PCSK9, PCYOX1, PCYT1A, PDCD10, PDCD6IP, PDE12, PDE2A, PDE3B, PDE8A, PDHX, PDIA5, PDLIM1, PDLIM5, PDP2, PDS5B, PDXK, PDZD8, PECAM1, PEMT, PEPD, PER1, PER3, PFAS, PGAM2, PGAM5, PGAP2, PGAP3, PGM1, PGM2L1, PGPEP1, PHAF1, PHC2, PHF12, PHF21A, PHF3, PHYKPL, PI4KB, PIAS4, PID1, PIEZO1, PIGO, PIGP, PIGR, PIGT, PIK3AP1, PIKFYVE, PILRA, PILRB, PIP5K1A, PITPNA, PITRM1, PKD2, PKHD1, PKHD1L1, PKMYT1, PKP2, PLA1A, PLA2G2A, PLCB2, PLCB3, PLCG2, PLD3, PLEKHA1, PLEKHA6, PLEKHA7, PLEKHG2, PLEKHH1, PLG, PLN, PLOD2, PLSCR4, PLTP, PLXNB1, PLXNB2, PLXNC1, PMEL, PMEPA1, PMF1, PMF1-BGLAP, PML, PMM2, PMS1, PNN, PNPLA2, PNPLA3, PODN, POFUT3, POLE, POLR1C, POLR3A, POMGNT1, POMT1, PON3, POR, POU2AF1, POU2F1, PPAN-P2RY11, PPARGC1A, PPAT, PPFIBP1, PPHLN1, PPM1A, PPM1G, PPP1CB, PPP1R12A, PPP1R12B, PPP1R13L, PPP1R15B, PPP1R16A, PPP1R16B, PPP1R7, PPP2R2D, PPP2R5A, PPP3CC, PPP4R1, PPP5C, PPP6R1, PPP6R2, PPRC1, PPWD1, PRDM15, PRDX3, PRDX5, PREB, PRELID1, PREX1, PRG4, PRKACB, PRKAG2, PRKAR1A, PRKCE, PRKCSH, PRKN, PRMT1, PROC, PRODH2, PROSER3, PROX1, PRPF18, PRPF38B, PRPF40A, PRPF6, PRR14L, PRRC2B, PRRT3, PRUNE2, PRX, PRXL2A, PSAP, PSAT1, PSMA1, PSMB1, PSMB2, PSMC1, PSMD12, PSMD13, PSMD14, PTBP3, PTER, PTGDS, PTGES3, PTGR1, PTK2, PTK2B, PTOV1, PTP4A1, PTPA, PTPN12, PTPN6, PTPRS, PUM1, PUM2, PXMP2, QARS1, QKI, QRICH1, QTMAN, R3HCC1L, R3HDM2, RAB1A, RAB20, RAB21, RAB2B, RAB31, RAB37, RAB3IL1, RAB40C, RAB8B, RABEP1, RABEPK, RABGAP1, RABGEF1, RAI14, RALB, RALGAPA2, RALY, RANBP2, RANBP3L, RANGAP1, RAP1GAP, RAPGEF1, RAPGEF2, RAPGEF5, RAPH1, RARB, RARRES2, RARS2, RASSF3, RASSF8, RBBP4, RBL2, RBM14-RBM4, RBM23, RBM39, RBM47, RBM5, RBM6, RBMXL1, RBPJ, RBPMS, RCAN1, RCL1, RDH5, REEP5, RELL2, REPS1, RESF1, RETREG1, REV1, REX1BD, RFT1, RFTN1, RGL3, RGN, RHBDF1, RHNO1, RHOF, RHOG, RHOT2, RIDA, RIF1, RILPL1, RIPK1, RIPOR2, RIPOR3, RMDN1, RMND5B, RNF10, RNF103, RNF103-CHMP3, RNF114, RNF126, RNF13, RNF14, RNF144B, RNF152, RNF166, RNF185, RNF213, RNF216, RNF38, RNF41, RO60, ROCK2, ROM1, RORC, RPA1, RPAIN, RPAP1, RPL37A, RPLP1, RPP14, RPRD1A, RPRD2, RPS14, RPS19, RPS27L, RPS6KA2, RPUSD4, RREB1, RSRC2, RTN3, RTN4RL2, RTTN, RUSC2, RYK, S100A14, S100A16, SAA2, SAA2-SAA4, SAMHD1, SAR1A, SARDH, SATB1, SBNO1, SCAF1, SCAF11, SCAF8, SCAP, SCARB1, SCFD1, SCIMP, SCYL3, SDAD1, SDC4, SDHA, SDHAF2, SEC14L2, SEC14L4, SEC16A, SEC23A, SEC23B, SEC31A, SEC63, SEMA4G, SEMA6C, SENP5, SENP6, SENP7, SEPTIN10, SEPTIN11, SEPTIN2, SERPINA11, SERPINB6, SERPINB8, SERPINE1, SERPINF1, SERPING1, SERTAD3, SESN1, SESTD1, SETBP1, SETD1A, SETD2, SETD3, SETDB1, SETX, SEZ6L2, SF1, SF3B2, SF3B3, SFMBT2, SFT2D1, SFT2D2, SGK2, SH3BGRL, SH3BP2, SH3BP5, SH3TC1, SH3YL1, SHB, SHF, SHOC2, SHPRH, SHROOM1, SHTN1, SIDT2, SIGIRR, SIGLEC1, SIGLEC10, SIMC1, SIN3A, SIPA1L1, SIPA1L2, SIRAL2, SIRPB1, SIRPB2, SKP1, SKP2, SLAIN2, SLAMF8, SLC11A2, SLC12A2, SLC12A6, SLC15A4, SLC16A3, SLC16A5, SLC19A2, SLC1A1, SLC20A2, SLC22A1, SLC22A25, SLC22A4, SLC25A13, SLC25A20, SLC25A25, SLC25A33, SLC25A36, SLC25A42, SLC25A47, SLC27A2, SLC27A4, SLC27A5, SLC28A1, SLC29A1, SLC29A2, SLC2A4RG, SLC2A9, SLC30A7, SLC30A9, SLC31A1, SLC35A1, SLC35A5, SLC35B3, SLC35C1, SLC35D1, SLC35E3, SLC35F5, SLC35G2, SLC37A1, SLC38A11, SLC38A12, SLC38A4, SLC39A11, SLC39A13, SLC39A6, SLC3A2, SLC40A1, SLC41A1, SLC43A1, SLC44A3, SLC4A7, SLC5A6, SLC68A1, SLC71A2, SLC7A2, SLC7A9, SLC8B1, SLC9A8, SLC9B1, SLCO2B1, SLK, SLMAP, SLTM, SLU7, SMAD3, SMAP2, SMARCA1, SMARCC1, SMARCD2, SMC6, SMG1, SMIM14, SMOC1, SMS, SNAP23, SNAP47, SNAPC4, SNRK, SNRNP40, SNRNP48, SNRNP70, SNRPD3, SNX10, SNX15, SNX19, SNX2, SNX24, SNX25, SNX30, SNX8, SOAT1, SOD2, SON, SORBS1, SORBS2, SORL1, SOS2, SP100, SP110, SP140, SP140L, SP2, SPACA6, SPAG9, SPART, SPATA20, SPATA2L, SPATA6L, SPECC1L, SPEN, SPG11, SPG7, SPI1, SPP2, SPRED1, SPTAN1, SPTBN1, SPTBN2, SQOR, SRCAP, SREBF1, SRP19, SRP54, SRP9, SRPRA, SRPX2, SRRM1, SRRM2, SRRT, SRSF10, SRSF11, SRSF3, SS18L1, SSBP2, SSBP3, SSR2, SSRP1, SSU72, ST14, ST3GAL4, ST6GAL1, ST7L, STAB1, STAB2, STAG2, STAG3, STARD5, STAT1, STAT3, STEAP2, STEAP4, STIMATE, STIMATE-MUSTN1, STIP1, STK11, STK17A, STK17B, STK39, STK4, STRADA, STRN4, STX1B, STX2, STXBP3, SUCLG2, SUGP2, SUN1, SUPT6H, SUSD3, SYMPK, SYNC, SYNE3, SYT9, SYTL3, TAB1, TACC1, TAF1D, TAF4, TALDO1, TANGO2, TAOK1, TAOK2, TAPBPL, TATDN3, TBC1D14, TBC1D17, TBC1D22A, TBC1D2B, TBC1D5, TBC1D8, TBL1X, TBL1XR1, TBL2, TBX2, TC2N, TCEAL4, TCF12, TCF4, TCOF1, TCTN3, TDG, TDRD10, TENT2, TESK2, TFG, TFPI, TFRC, TGFBR2, TGFBR3, TGM2, THAP4, THBS2, THOP1, THRAP3, THRB, TIA1, TIMELESS, TIMM23, TIMM50, TIMP2, TIPE2, TIPRL, TIRAP, TJP2, TKFC, TKT, TLE1, TLE4, TLN1, TLR2, TLR7, TM4SF4, TM7SF3, TM9SF3, TM9SF4, TMC6, TMC8, TMED9, TMEM117, TMEM120B, TMEM123, TMEM127, TMEM165, TMEM170A, TMEM179B, TMEM184A, TMEM184B, TMEM185B, TMEM208, TMEM223, TMEM248, TMEM253, TMEM254, TMEM51, TMEM63A, TMEM63B, TMEM87A, TMEM87B, TMEM8B, TMOD1, TMOD3, TMPRSS2, TNFAIP3, TNFAIP8, TNFAIP8L2-SCNM1, TNFSF13B, TNIK, TNIP1, TNPO2, TNPO3, TNS1, TNS3, TOM1, TOM1L2, TOMM34, TOP2B, TOP6BL, TOR1A, TOR1AIP1, TOR1B, TOX2, TOX3, TP53INP1, TPCN1, TPCN2, TPM2, TPR, TPRG1, TPST1, TPST2, TPTEP2-CSNK1E, TRADD, TRAF2, TRAK2, TRANK1, TRAP1, TRAPPC10, TRAPPC6A, TRAPPC8, TREX1, TRIB3, TRIM14, TRIM22, TRIM5, TRIM56, TRIM66, TRIO, TRIP4, TRMT1, TRMT10B, TRMT13, TRPC4AP, TRPT1, TRPV2, TRUB2, TSLIG1, TSPAN4, TSPAN8, TSPO, TSR2, TTC12, TTC19, TTC38, TTC39C, TTLL3, TTPA, TTYH3, TUBE1, TUG1, TUT7, TXK, TXNDC11, TXNDC15, TXNL1, TYMS, UACA, UAP1, UBA1, UBAP1, UBAP2L, UBC, UBE2D2, UBE2D3, UBE2I, UBE2N, UBE2O, UBE2Z, UBE3A, UBE3B, UBE4B, UBL5, UBR3, UBTD2, UBXN2A, UFD1, UFSP2, UGGT1, UGP2, UGT1A10, UGT1A3, UGT1A4, UGT1A5, UGT1A6, UGT1A7, UGT1A8, UGT1A9, UGT3A1, UNC13B, UNK, UPF1, UPF3A, UQCC1, USF1, USO1, USP10, USP20, USP24, USP32, USP34, USP48, USP7, UVSSA, VAC14, VAMP1, VAMP4, VANGL1, VAPA, VASP, VAV1, VAV2, VCL, VCP, VDR, VEGFB, VEZT, VGLL4, VKORC1L1, VNN1, VOPP1, VPS26C, VPS36, VPS72, VSIR, VSTM4, WAC, WARS1, WDFY3, WDFY4, WDPCP, WDR13, WDR20, WDR24, WDR33, WDR4, WFDC1, WHRN, WIPI1, WLS, WNT2B, WTAP, XAF1, XBP1, XPNPEP3, XPO5, XPO7, XRCC5, YAF2, YBX1, YES1, YIPF1, YIPF4, YJU2B, YTHDC2, ZBTB1, ZBTB25, ZBTB35, ZBTB37, ZBTB38, ZBTB41, ZBTB46, ZC3H18, ZCCHC7, ZCCHC8, ZCRB1, ZDHHC14, ZDHHC16, ZDHHC21, ZDHHC5, ZDHHC8, ZER1, ZFAND2A, ZFAND6, ZFHX4, ZFP3, ZFP36L1, ZFX, ZFYVE16, ZGPAT, ZHX2, ZKSCAN1, ZMYM2, ZMYND11, ZMYND19, ZNF121, ZNF140, ZNF160, ZNF169, ZNF189, ZNF217, ZNF219, ZNF221, ZNF23, ZNF248, ZNF250, ZNF254, ZNF26, ZNF266, ZNF274, ZNF28, ZNF292, ZNF326, ZNF33A, ZNF347, ZNF37A, ZNF385A, ZNF410, ZNF415, ZNF441, ZNF451, ZNF471, ZNF48, ZNF483, ZNF484, ZNF493, ZNF500, ZNF516, ZNF518A, ZNF529, ZNF544, ZNF554, ZNF581, ZNF583, ZNF585B, ZNF587, ZNF600, ZNF609, ZNF616, ZNF621, ZNF638, ZNF641, ZNF665, ZNF667, ZNF717, ZNF746, ZNF787, ZNF79, ZNF791, ZNF862, ZNF875, ZNF891, ZNF91, ZNFX1, ZNHIT1, ZSCAN25, ZYG11B

Column: 12876_2025_4339_MOESM13_ESM.xlsx-Sheet1-Supplementary_Table_S9_PFAM_protein_domain_analysis_of_alternative_splicing_isoforms_associated_with_significant_SNP_sites
Genes (8): DHX37, ESF1, GAB1, HDLBP, MGST1, NEDD4L, SCAP, TJP2
